Paper: PMC13676982
Source: Rummagene, which extracts columns of genes from supplementary tables. Genes are given as human symbols even where the study used another organism, and not in the table's order.

Column: mmc8.xlsx-DEseq2_Elist_LIPlistvsPFCareasl-Unnamed_0; mmc8.xlsx-DEseq2_Elist_V1listvsLIPlist-Unnamed_0; mmc8.xlsx-DEseq2_Elist_V1listvsPFCareasli-Unnamed_0; mmc8.xlsx-DEseq2_LIPlist_PVvsSST-Unnamed_0; mmc8.xlsx-DEseq2_LIPlist_PyrvsPV-Unnamed_0; and 31 more
Genes (19): KCNN2, SCN1A, CACNA1E, KCNC1, CACNA1C, SCN9A, SCN1B, SCN3A, SCN2A, GRM1, CACNA1D, SCN8A, KCNN1, KCNN3, GRM5, KCNQ5, CACNA1G, KCNH7, KCNC4
